Paper: PMC8253283
Source: Rummagene, which extracts columns of genes from supplementary tables. Genes are given as human symbols even where the study used another organism, and not in the table's order.

Column: CAS-112-2921-s001.xlsx-Dataset_S1-Dataset_S1_Single_nucleotide_variants_in_peripheral_blood_neuroblastoma-enriched_lesions_and_teratoma-enriched_lesions
Caption: ± 0.02 suggesting that these became wild‐type in neuroblastoma‐enriched lesions (Table 1 and Dataset **S1**)  Dataset S1  Click here for additional data file
Genes (456): AADACL4, AAMP, ABCA13, ABCA2, ABCE1, ABI3, ABTB3, ACACB, ACOD1, ACTL7A, ACVR1B, ADAMTS15, ADAMTSL5, ADGRB1, AFAP1L2, AFF2, AGAP4, AGBL2, AHRR, AKAIN1, AKAP17A, AKAP9, ALG13, ALG2, AMY2A, ANKRD2, ANKRD52, ANPEP, APOB, ARFGAP2, ARHGAP20, ARHGEF11, ARHGEF26, ARHGEF33, ART5, ASCL1, ASPN, ASRGL1, ASXL1, ATAD3C, ATP10A, ATP1A3, ATP2B2, ATP6V1C2, BASP1, BICC1, BICRAL, BNC1, BNIPL, BORA, BPTF, BRF2, BRICD5, BTN2A2, BZW1, C10orf90, C11orf42, C15orf62, C18orf21, C1orf116, C5orf34, CALR3, CAPZA1, CARD11, CASP8AP2, CAST, CAVIN1, CBARP, CCDC146, CCDC40, CCNA2, CCSER1, CD163, CD46, CDHR5, CDK13, CDK18, CDK5, CDS2, CDYL, CENATAC, CEP89, CFAP100, CHD1L, CHGB, CIAO1, CIC, CIMAP1A, CLCN1, CLIC5, CLPB, CLUH, CNOT12, CNOT4, COL17A1, COL5A3, CPA1, CPNE3, CPVL, CRISP3, CRYBG3, CSMD3, CSTB, CTBP1, CTNND2, CYP26B1, DCP1A, DCTN1, DDX19B, DDX46, DHX30, DHX40, DISP1, DNAH17, DNAH5, DNAH7, DNAH8, DNAJC10, DNAJC22, DNER, DNMBP, DST, E4F1, ECPAS, EEF1AKMT2, EEF1AKMT4, EEPD1, EFL1, EIF2B5, ENAH, EPHA5, EPHA8, EZH2, F7, F8, FAM161B, FAM187A, FAM193B, FAM8A1, FASTKD1, FBXW12, FCHO1, FCHSD2, FDFT1, FGFR4, FHIP2B, FIGNL2, FLG, FOLR2, FRMD6, FRMPD4, FTCDNL1, FZD10, GABRA6, GALNT15, GBF1, GBP1, GBP5, GET3, GJA4, GLG1, GLI4, GMEB2, GORASP2, GPR61, GRM1, GSDMD, GSS, GSTA3, GSX1, GTF2F1, GUCA2B, GUCY1B1, GUK1, H3-3B, HBP1, HELZ2, HIVEP1, HPN, HPR, HS6ST2, HSH2D, IFNA13, IFNA17, IFT70A, IFT80, IGFN1, IGSF9, IL12RB1, IL1RAP, INCENP, INSC, IQGAP1, ITGA11, ITGA2B, ITGA3, ITGAE, ITPKB, KCTD10, KDM6A, KDM6B, KEL, KIAA1217, KIAA1549, KIAA1549L, KIF13A, KIF1B, KIF22, KIF26A, KIF4A, KLF3, KLHDC4, KLRF2, KRTAP9-1, LARGE1, LDLRAD3, LEFTY2, LFNG, LGALS4, LHFPL6, LILRA1, LRP8, LRRC56, LRRN2, LSR, MAGI1, MAP2, MAP3K4, MAP3K9, MAP4, MARCHF4, MBP, MC4R, MCF2L, MECP2, MED14, METRNL, MFNG, MICAL2, MKLN1, MMP24, MMRN1, MOCS3, MROH2B, MROH6, MRPS27, MTA3, MTDH, MTHFD1, MTREX, MUC3A, MUC6, MUSK, MUTYH, MYH6, NAALADL2, NACA, NADK, NAGA, NDST4, NEK5, NEMF, NEU3, NFAT5, NFATC4, NIPBL, NKX2-3, NLRP5, NOLC1, NOMO2, NOTCH3, NR2E3, NRXN3, NSUN7, NUTM2B, OGFOD2, OR11G2, OR1J2, OR4D2, OR51T1, OR52N1, OR6C74, OR9Q2, OXSM, PCDH1, PCDH15, PCDHGA10, PDGFRB, PER2, PERM1, PIEZO2, PIGB, PIM3, PITPNM2, PLCG1, PLEC, PLPP2, PLPP6, PLXNA3, PNMA5, POLM, PRDM2, PREX1, PRKRIP1, PROKR2, PRRT4, PRSS21, PRUNE2, PSD, PSG8, PTCH1, PTGR2, PTPN13, PTPRJ, PTPRQ, PUS10, RAB3D, RAB3GAP2, RAI1, RALGAPA1, RAP1GAP, RASAL1, RASSF5, RBFOX3, RBL2, RBM33, RBMS3, RC3H1, RELN, REM2, RHOBTB1, RIMS2, ROCK2, RPRD2, RPS6KL1, RTL9, RYR1, SBDS, SBF2, SCGB1D2, SCGB2A2, SCN7A, SDCBP2, SEC24B, SEMA6C, SEPTIN9, SERPINA4, SESTD1, SETD1A, SFRP1, SGTA, SHISA5, SIPA1L3, SKIC8, SLAMF8, SLC17A9, SLC22A17, SLC22A31, SLC26A1, SLC38A4, SLC44A2, SLC46A2, SLC5A6, SLC7A11, SLC8A2, SLC9D1, SLX4, SMARCA2, SMUG1, SNX21, SON, SORCS2, SOX17, SPATA31D4, SPEG, SRA1, STAB1, STKLD1, STOML1, STOML3, STRN3, STRN4, SUCO, SUPV3L1, SYT5, TBC1D16, TBL3, TBP, TCF3, TERF2, TGM3, THBS4, TIMM44, TJP3, TM7SF3, TMEM109, TMEM115, TMEM222, TMPRSS3, TPRN, TRANK1, TRAPPC14, TRMT9B, TRPM5, TRRAP, TSR1, TTI2, TTLL2, TTLL4, TWNK, UBE3B, UBE4B, UGT2B28, UNC80, URI1, USF3, USH1C, USP2, USP34, UTP20, VAV3, VIM, VIPAS39, VPS13A, WDFY4, WDR97, XRN1, XYLT1, YWHAG, ZDHHC14, ZDHHC8, ZFC3H1, ZFHX3, ZFPM2, ZIC3, ZMYM1, ZNF107, ZNF134, ZNF419, ZNF423, ZNF43, ZNF474, ZNF486, ZNF516, ZNF541, ZNF597, ZNF662, ZNF71, ZNF750, ZNF765, ZNF782, ZNF813, ZNF878, ZNFX1, ZPBP, ZSWIM6
